Gene lists read by software from the paper's tables and supplementary files (Rummagene). Names were converted to human gene symbols, whatever the organism studied; row order is not kept.

Genes (22): NDST1 IDS CHST11 ARSA CHST6 ARSB SLC26A8 PAPSS2 CHST3 SUMF1 GNS HS2ST1 SGSH SLC13A1 SLC26A3 STS SLC26A2 ARSL CHST14 GPX4 HS6ST1 GALNS
Column: mmc2.docx-2-Gene

Paper: PMC11803892
